Source: Rummagene, which extracts columns of genes from supplementary tables. Genes are given as human symbols even where the study used another organism, and not in the table's order.

Genes (20): ASNSD1 ASRGL1 GFPT1 GFPT2 GGT5 GGT6 GGT7 LOC102724197 NAAA PLBD2 PPAT PSMB10 PSMB11 PSMB5 PSMB7 PSMB8 PSMB9 SCRN2 SCRN3 TASP1
Column: cells-11-01592.nxml--SCOPe_Family
Caption: reflected by the letter-code in their MEROPS family identifier (e.g., C44 or T1, see **Table 2**)  Human Ntn-hydrolases. Members of the human Ntn-hydrolase superfamily with Uniprot identifier and EC-number (if applicable), assigned to subfamilies according to MEROPS and SCOPe classifications. The known inactive proteasome subunits α1-α7, α4s, β3-β4, and β6-β7 are not listed. N/A = not applicable, tbd = to be determined; recommended protein names are stated firstClass II glutamine amido-transferases(GAT) d.153.1.1ASNSD1PPATGFPT1GFPT2Penicillin acylase(PVA) d.153.1.3NAAAC95PLBD2C69SCRN2SCRN3Proteasome subunits(Pr) d.153.1.4PSMB7PSMB5PSMB9PSMB10PSMB8PSMB11(Glycosyl) asparaginase(AGA) d.153.1.5ASRGL1TASP1Gamma-glutamyl-transpeptidase-like(GGT) d.153.1.6GGT2GGT3GGT5GGT6GGT7

Paper: PMC9140057
